Paper: PMC6183502
Gene lists read by software from the paper's tables and supplementary files (Rummagene). Names were converted to human gene symbols, whatever the organism studied; row order is not kept.

Column: fimmu-09-02193.nxml--Gene_name
Caption: proportion of the CD45+ population were found to express FcεRI and high levels of CD**1**  RNA sequencing of sorted human lung mast cellsTPSAB1HDCKITHPGDSFcεRIAMITFGATA3GAPDH
Genes (7): GAPDH, GATA3, HDC, HPGDS, KIT, MITF, TPSAB1
